Paper: PMC10806268 (part 124 of 167)
Source: Rummagene, which extracts columns of genes from supplementary tables. Genes are given as human symbols even where the study used another organism, and not in the table's order.

Column: mmc5.xlsx-h_all_v2022_1_Hs_symbols-Unnamed_550
Genes (322): ACACA, ACOX1, ADM2, AGK, ALKAL2, ANAPC2, ANK2, ANKRD17, ANKRD2, ANO1, APBB1, APIP, APOE, APPL2, AQP3, ASAP2, ATG101, ATP6V1D, AURKA, AXL, B4GALT1, BAIAP2L1, BCL2, BCL7B, BCL9L, BHMT, BMP5, BMP6, BOLA1, BRCA1, BTK, C1QTNF12, CACNA1S, CALCB, CALM2, CALM3, CARD14, CASP9, CCL19, CCN4, CCN6, CD86, CDC42, CDH24, CDK9, CEND1, CER1, CMTM6, COP1, CPEB4, CTSA, CUL5, CXCL1, CXCL8, CXCR4, CYP26B1, DCPS, DDX49, DISC1, DNAAF5, DNAH1, DNAH17, DNAJC15, DOCK7, DOT1L, DRC9, DRGX, DYRK1B, ECSCR, ECSIT, EGFR, EHD3, EHD4, EIF2AK4, EIF3K, EIF4A3, EPPIN, EXOC1, F2RL3, FA2H, FASLG, FBXO10, FBXO43, FIS1, FKBP10, FXYD5, FZD1, GALNT15, GDF5, GLRB, GLS2, GNA12, GNGT2, GPM6B, GPR37, GRAMD1A, GRB2, GRB7, GRIN1, GRM1, GRM7, GRN, GSN, H2AC8, HABP2, HAL, HAO2, HCK, HERC6, HMGB2, HNRNPAB, HNRNPC, HNRNPL, HOXB4, HOXD11, HRH2, HSF4, HSPD1, HTR1A, HTRA2, HYDIN, IFIH1, IFNA14, IGFN1, IL12RB1, IL18R1, IL4, IL6, INSIG1, INTS5, ISG15, ISG20, ITSN1, JUNB, KANSL1, KAT2B, KCNA3, KCNJ16, KCNK13, LATS2, LRIT3, LRP2, LRP4, LTBP4, LTC4S, LYN, MAFB, MAP2K5, MAPK3, MAPK8, MAPKAPK5, MAX, MEIS2, MESP1, MET, MFAP2, MFN2, MFSD2B, MICAL3, MIEF1, MLH1, MPND, MRE11, MRPL50, MRPS18B, MTMR10, MYB, MYH14, NCK1, NCK2, NDUFA13, NDUFA2, NDUFB6, NEUROD2, NFX1, NKX1-2, NLGN3, NOTCH3, NPC1L1, NPPC, NR4A2, NRTN, NRXN1, NSG2, NSUN2, OPRM1, OR10K1, OR2B8, OR4F15, OR5H6, ORM1, OSGIN1, OTUD7B, P2RY10, PACS1, PAK1, PAN2, PBOV1, PDE5A, PER2, PF4, PI15, PIAS4, PIK3CA, PIK3R3, PILRB, PKNOX1, PLAC8, PML, POLG, POLR2K, PPARD, PPP2R1A, PPP2R3C, PPP3CA, PPP3CC, PRKACG, PRPF19, PSMA5, PSMC3, PSMD10, PSMD2, PTGIS, PTPN6, PTPRK, PXN, PXYLP1, PYCARD, RAB11A, RAB11B, RABEP2, RAD23A, RAPGEF2, RBMX, RGS4, RGS7, RHBDF2, RNF213, RPA1, RPL28, RPS19, RPS4Y1, RPS6KA3, RPS6KB1, RRM2B, RSL1D1, SAMHD1, SERPINA1, SERPING1, SFXN5, SH3RF1, SHANK3, SHROOM2, SIRT6, SKP1, SLC1A3, SLC25A12, SLC34A1, SLC38A1, SLC43A3, SLC7A5, SMAD1, SMARCD2, SMPD1, SMURF1, SNRPA1, SNX7, SOSTDC1, SPDYE5, SPTBN4, STAT1, STAT2, STK24, SYAP1, SYT7, TAF12, TAOK1, TAP1, TBC1D3B, TBX2, TEAD2, TERF2, TES, TGFB3, TIMELESS, TKT, TMED9, TMEM222, TNF, TNFRSF11B, TNFSF12, TNNI1, TOP2A, TOX2, TP63, TPPP3, TRAF5, TRARG1, TREM2, TRIM24, TRMT10C, TUBB1, UAP1, UBAP1L, ULK2, UQCC2, UQCR10, USP6NL, VAC14, VPS11, VPS28, VPS33A, WIPF2, WNK4, WNT10A, WNT3A, WNT7B, XAF1, YWHAH, ZCWPW1, ZNF660, ZNF718

Column: mmc5.xlsx-h_all_v2022_1_Hs_symbols-Unnamed_551
Genes (328): ACAD9, ACP3, ACSBG2, ACSF2, ACTL6A, AKR1C3, ALDH1A2, ALKBH5, AMPD3, ANGPTL4, ANK3, APLP1, APP, ARHGAP17, ARHGAP25, ARHGAP39, ARHGEF7, ARK2C, ATG4D, ATM, ATP7A, AURKA, AZI2, B3GNT4, BBS9, BCL6B, BDNF, BECN1, BLOC1S2, BLOC1S4, BMP6, BMP7, BPGM, BSX, BUD31, C1QB, CACNA2D1, CALCA, CAMK1, CAPZA3, CBX4, CCDC181, CCL21, CCN5, CCNE1, CCNT1, CD53, CDC26, CDH22, CDKL5, CECR2, CFAP157, CFAP46, CFLAR, CHMP1A, CHMP4C, CLIC4, CLINT1, COL3A1, COPG2, CRB2, CRIPT, CRLS1, CTU2, DDR1, DERA, DHX38, DNAJC1, DOCK4, DUOXA2, DYNLL1, EHD2, EHF, EIF2B4, EMC3, ENPP1, ENTPD7, EXOC2, EXOC3L1, F8, FBXO9, FEZF2, FFAR1, FGF23, FHOD1, FXYD4, FZD6, GDF1, GDF6, GIGYF2, GJC2, GLP1R, GLS, GNAI2, GPT, GRB10, GRIN1, GRIN2A, GRM1, GRP, GSTM2, GUCY1A1, H3C4, H4C4, HAUS4, HCLS1, HDC, HERC2, HES1, HIF1AN, HIP1, HMGA2, HMGB3, HMSD, HNRNPD, HNRNPK, HNRNPU, HOXC8, HOXD13, HSPA1A, HTATSF1, HTR1B, IFNA16, IGF1, IL12B, IL13, IL16, IL17RD, IL20, IL4, IL6, IL6R, IL9, INSL3, INTS14, ITGAM, JUND, KAT2B, KBTBD2, KCNA5, KCNK1, KCNK12, KCNMB4, KCNQ4, KIAA1586, KLF4, KRT20, L3MBTL3, LACRT, LAG3, LAMTOR4, LAPTM4B, LCK, LCOR, LOC102724971, LONP1, LRP6, LRRCC1, LRTM2, LYN, LYZL6, MAGEH1, MAMSTR, MAP3K13, MARCHF1, MC4R, MC5R, MFAP4, MGAT3, MICAL3, MNX1, MOV10, MRPL23, MSRB1, MST1, MYBL2, MYLIP, NDC1, NDN, NDUFB7, NEUROG1, NKIRAS2, NOC2L, NOP53, NOTCH4, NPY1R, NQO2, NR0B2, NR1H2, NSMCE3, NTF3, NTN1, NXT1, OR5H1, OR6Y1, OR7G2, ORM2, OSM, OTUD4, OTX2, PABPC1L, PBRM1, PCK1, PDCD1, PDE3B, PDGFB, PDGFC, PDGFRB, PELI2, PER2, PGAP4, PGM3, PHB1, PIK3CB, PINK1, PIWIL1, PIWIL3, PLA2G4C, PLCE1, PLCG1, PLEKHA4, PLEKHG5, POLH, PRDX2, PRKCD, PRKCI, PRKCZ, PRLR, PRNP, PRRT1, PSD2, PSEN1, PSMD10, PSMD3, PTGER4, PTN, PTPN7, PTPRM, PUM3, RAD23B, RBM22, RC3H2, RDH14, RDX, RELB, RGPD1, RGS7, RHOG, RHOU, RIN3, RMI1, RNPS1, ROBO1, RPA2, RPL29, RPS27L, RPS5, RRM1, RSPH6A, RUBCN, RYR2, SCG2, SEMA3B, SEMG1, SERTAD1, SFRP1, SGK1, SGTB, SLC15A3, SLC25A27, SLC25A5, SLC38A1, SLC39A9, SLC4A3, SLN, SMAD2, SMAD3, SMARCD3, SMIM22, SMO, SMPD2, SNRPB, SNX17, SOCS6, SORBS2, SPATA6L, SPCS1, SRCIN1, SRF, SSH1, ST8SIA5, STAT3, SYDE1, SYT3, TAS2R13, TBC1D3C, TERF2IP, TESK1, TGFBR1, THAP4, TIPRL, TLL1, TNFSF10, TNFSF8, TNNI3, TOX3, TPD52, TRAF6, TRIM4, TSPAN6, TXN, UCHL5, ULK3, USP8, UTP20, VNN1, VPS72, WDR11, WNK3, WNT8A, YARS1, ZBTB7B, ZC3H14, ZC3H8, ZDHHC14, ZMYND15, ZNF454, ZRANB1

Column: mmc5.xlsx-h_all_v2022_1_Hs_symbols-Unnamed_552
Genes (326): ACP6, ACTL6B, ACTN4, AHCYL1, AICDA, AIRE, ALG6, ANGPT4, ANLN, ANTKMT, AP3D1, APC, APOA1, APPL1, APPL2, ARHGAP32, ARHGEF7, ATG13, ATOH1, ATP5PO, AVP, BAD, BARX2, BBS4, BCL10, BCS1L, BET1L, BICDL1, BIN3, BMP7, BMP8B, BORCS6, BPIFA1, BTRC, BUB1, BZW1, C1QC, CACNB1, CAMK2D, CASR, CBLN1, CCDC22, CCDC88A, CCL23, CCL3L3, CCN4, CCNA2, CCNJL, CDC34, CERS2, CHPF, CHRFAM7A, CLEC19A, COG8, CPNE1, CPNE5, CPNE6, CREG1, CRYL1, CTNNA3, CXCL8, DCP1A, DCUN1D5, DENND1C, DIXDC1, DNAJB9, DOC2B, DOCK7, DOK6, DPEP2, DPF2, DPH7, DRC7, EIF2AK4, EIF2B3, ETAA1, FADD, FANCM, FBXO8, FFAR3, FHOD1, FTO, FXR1, FXYD7, FZD7, GALNTL6, GBF1, GDF7, GLI1, GLP1R, GLRA1, GM2A, GML, GNG7, GNL3, GNRH1, GPER1, GPR157, GPX1, GRB14, GRIN2A, GRIN2B, GRM2, GRP, GRPR, GTPBP2, GUCY1B1, H1-5, H2BC7, HEXA, HIPK2, HMGB2, HMOX1, HNRNPL, HNRNPU, HOXA2, HOXC10, HPSE, HSF1, HSPA1B, HTR1D, HTT, HYI, IFNA17, IGF1R, IL10, IL27RA, IL6, ILK, ING2, IP6K1, ITGAX, JPH4, JUP, KCNK2, KLF11, KLF4, KLHL25, KRTAP5-8, LAMP1, LAMTOR1, LEF1, LEP, LGR4, LPA, LRP5, LRP8, LURAP1L, MAOA, MAP2K1, MAP9, MBD4, MCOLN1, MCTP2, MEN1, MGAT1, MGAT5, MID1, MMP27, MOSPD1, MRPL42, MSH6, MST1R, MYC, MYO18B, MYOT, MYOZ2, NBEA, NCOA1, NDEL1, NDFIP1, NDFIP2, NDUFA13, NDUFB8, NDUFS7, NEK9, NF1, NMUR2, NOMO3, NOS1, NPY2R, NR2F1, NTF4, NUGGC, OOEP, OPHN1, OPN4, OR10A4, OR10H5, OR5K2, OR6K3, OR7G3, OXT, P2RX4, P2RY1, PAK2, PARD3, PBX1, PCK2, PDGFA, PDGFRA, PDX1, PELI1, PER2, PGS1, PHLDB2, PIK3CD, PIK3R4, PIM1, PNKD, POLR2I, PPARG, PPP3R1, PRKAG1, PRKAG2, PRKCE, PRKCI, PRKD1, PRPF8, PSMD4, PTGS2, PTPN1, PTPN11, PTPN22, PTPRN, QSOX1, RAB11B, RAD51, RBM8A, RELA, RERE, RETN, RFLNB, RGS10, RND1, RNF111, ROBO2, RPL31, RPN2, RPS6, RRM2, RRP7A, RSL1D1, RUVBL1, S100B, S1PR1, SCN5A, SEMA3B, SERP1, SERPINF1, SERPINF2, SFRP2, SGCA, SH3GL2, SH3KBP1, SKOR1, SKP2, SLC11A2, SLC1A4, SLC25A5, SLC27A4, SMAD3, SMARCE1, SNAI1, SNRPB2, SNX14, SOCS1, SOD2, SOHLH2, SPATA31E1, SRPK2, SRPK3, SRSF5, SSC5D, STAT3, STAT5B, STMN4, STX3, STX4, STYXL1, SUCNR1, SYNGR2, SYNJ1, SYNJ2BP, TANC1, TARBP2, THY1, TKFC, TLL2, TMBIM6, TMEM14A, TMEM38B, TMSB4X, TNFRSF21, TNNT1, TOMM20, TOMM7, TPD52L1, TRIM44, TRIP13, TRPM4, TRPV2, TTC12, TTF2, TWF1, TYMS, UBE2K, UBE2S, URM1, USP45, USP47, VLDLR, VPS35, VPS37B, WNK2, WNT11, WNT5B, WWTR1, XKR8, YARS2, ZACN, ZDHHC2, ZNF549, ZNF615, ZNF622, ZNF775

Column: mmc5.xlsx-h_all_v2022_1_Hs_symbols-Unnamed_553
Genes (324): ABHD5, ABRACL, ACAA2, ACADL, ACAP1, ACOT11, ACOX2, ACTA1, ACTN2, ADAMTS12, AGAP6, AIFM2, ALS2CL, ANKLE2, AP5M1, APC, APEX1, APLN, APOA4, AQP3, ARFGAP2, ARHGAP1, ARID1B, ASF1B, ATG3, ATP1A2, ATP7B, ATR, AUP1, AVP, AVPR1A, BAG5, BCL10, BCL2L1, BECN1, BICRA, BMPR1A, BMPR1B, BMPR2, BSG, BSPRY, BUB1B, CACNB2, CALR, CAV1, CCNT2, CCR2, CDC14B, CDC16, CEACAM1, CEMIP, CEP126, CER1, CERS2, CFAP47, CFL1, CHMP1A, CHMP6, CHRDL1, CLEC3B, CNTN6, COL6A6, CRYL1, CUTC, CXCL11, CXCR1, CXCR4, DDX23, DDX25, DDX46, DENND1A, DET1, DNAJB12, DOC2A, DPY30, EIF2AK3, EIF2B2, EIF4ENIF1, ELOVL4, ERAL1, FAIM, FAM111B, FANCL, FBXL19, FBXO6, FCGBP, FCGR2A, FER1L5, FEZ2, FFAR1, FOXH1, FPR1, FURIN, FXYD6, GALNT14, GAS6, GBX1, GDF2, GDF9, GFPT2, GJA1, GLI2, GLRA1, GLRA2, GMNN, GNAI2, GNAL, GP1BA, GPRC5B, GRB2, GRID2, GRIN1, GRIN2B, GRIN2C, GRM5, GSK3A, GTF2B, H3C7, HAUS6, HCFC1, HDAC1, HES1, HEXB, HGS, HLA-DRB1, HMOX1, HOMER1, HOXA5, HOXA7, HOXD1, HPCAL4, HPSE2, HSPA9, HTR1E, IFNA21, IL10, IL11, IL1RAP, IL23A, ILDR1, INHA, INPP4A, INPP5D, INPP5K, IPO9, IRF1, IRF2BP2, JAK1, KANK2, KCNH6, KCNK3, KITLG, KLF4, KRT73, LAX1, LBP, LIF, LIMD1, LMOD2, LRP6, LSM14A, LTA4H, MAOB, MAP1S, MAP2K2, MAP3K11, MAPK11, MDM2, MED1, MEOX1, MEPCE, MICALL2, MKKS, MLXIPL, MMP23B, MMP28, MRPL12, MRPL13, MT3, MUL1, MYF5, MYLK2, MYLK3, MYO5B, NDEL1, NDUFB9, NECAB2, NEDD4, NEK2, NMRK2, NOS3, NPY5R, NR1H4, NR4A3, NRCAM, NTRK1, NUDT13, ONECUT3, OR10J4, OR52I1, OR5T3, OR7A10, OTX2, P2RX1, P4HB, PARP14, PCSK4, PDE3B, PDIA3, PDLIM4, PEX14, PGLYRP1, PIGP, PIK3CD, PIK3R1, PIWIL3, PMEPA1, PML, PMPCB, POLR1D, PPP3R2, PRKCB, PRKCG, PRKCZ, PRKN, PRPF19, PRTG, PSG9, PSMD5, PTCH1, PTEN, PTF1A, PTPN2, PTPRC, PTPRN2, RAB9B, RABL3, RACGAP1, RAD51C, RBM20, RBPMS2, RET, RGS12, RHBDD1, RHBDF1, RIN3, RNF8, RORA, RPL32, RPS6KA3, RPS7, RREB1, RSPO1, RTCA, RTKN, RUFY1, SCN2B, SEMG2, SGCB, SIRPG, SLC12A9, SLC1A6, SLC25A6, SLC71A1, SLK, SMAD4, SNCA, SNRPC, SNX24, SNX9, SOCS1, SOD1, SOX7, SPHK1, SPN, SPX, SRGN, ST3GAL5, STS, STXBP1, SULT1E1, SYNGR1, TAF1, TAOK2, TBC1D10C, TBC1D5, TCHP, TEAD2, TERF2, TERF2IP, TFPT, TFRC, THAP7, THEMIS2, TIAM1, TLR8, TMEM14A, TMEM185A, TNF, TNFRSF10C, TNKS, TNNT2, TNR, TPI1, TRIB3, TRIP11, TRMT1L, TSPYL5, TTC12, UBE2K, UBE2Z, USE1, VAT1L, VWC2, WNT3A, WNT9A, ZC3H15, ZEB2, ZFP36L1, ZFP36L2, ZFP37, ZNF789, ZNF841, ZNFX1

Column: mmc5.xlsx-h_all_v2022_1_Hs_symbols-Unnamed_554
Genes (316): ABCC8, ACAA1, ACOX3, ACSS2, ACTB, ACTL6A, ACTL6B, ACVR2A, ADAMTS1, ADIPOR1, AGRN, AGTRAP, AICDA, AKIRIN1, ANAPC2, ANAPC5, AP3M1, APEX1, APH1A, AQP7, ARHGAP11B, ART1, ATOH1, ATP2C2, ATP5MF, AXL, BCR, BDNF, BECN1, BFAR, BICD1, BICD2, BIN3, BLM, BMAL1, BMPR1B, CACNA1H, CACNB3, CALCR, CALM3, CAPRIN1, CASP3, CCDC22, CCL2, CCNB1, CCNL2, CD81, CD99, CDC14A, CDC50A, CDKL1, CDON, CNOT8, COP1, COX11, CPZ, CRYL1, CTSK, CUBN, CXCL1, CXCR2, CYP4F11, DMAP1, EEF1AKMT2, EFEMP2, EIF2B5, ELL, ELOVL4, ELP6, FABP9, FBH1, FBXL12, FBXO2, FBXO4, FEZ1, FFAR2, FLVCR1, FOXA1, FOXH1, FOXK2, FXYD5, FZD8, GAPDH, GAR1, GBX2, GDNF, GHRL, GLI3, GLRA2, GLRB, GLTP, GNAI3, GNAS, GNG8, GNL3, GNL3L, GNPTG, GOLPH3L, GP2, GPAA1, GPC3, GPR17, GPR27, GPRC5A, GPX4, GRB7, GREM1, GRIN2A, GRIN2C, GRIN2D, GSK3A, GTF2H2, H2AC4, HCLS1, HDAC2, HFE, HGS, HK1, HMGB1, HNRNPU, HOMER1, HOXA7, HOXD3, HPCA, HPS6, HRG, HSF1, HSP90AB1, HSPA1A, HTR1F, IFNB1, IGF2, IL12A, IL15, IL38, INHBA, INPP4A, INTS13, IRF3, IRS2, JAGN1, JAK2, KCNB1, KCNMA1, KCNMB2, KEAP1, KIRREL3, LAMP2, LCK, LIME1, LIN9, LMO4, LSM1, MAP2K3, MAP2K5, MAPK8IP1, MARCHF2, MBD2, MCL1, MCM8, MEF2C, MEOX2, MISO1, MLXIPL, MMP2, MRPS12, MSN, MTCP1, MYF6, MYOZ1, NDE1, NDUFB10, NEUROD1, NFATC4, NOG, NPFF, NR2E1, NR3C1, NRAS, NRDC, NRL, NTRK2, OR11H7, OR11L1, OR5K1, OSBPL2, OTULIN, P2RX7, P2RY8, PA2G4, PAFAH1B1, PAPSS2, PBRM1, PDGFRB, PENK, PER2, PFN1, PGM2, PIK3R1, PIWIL2, PLA2G1B, PLA2G3, PLA2G7, PLPP3, PLVAP, POLDIP2, POLE, POLR1E, PPARA, PPBP, PPP4R4, PREX1, PRG2, PRKCH, PRKRIP1, PROP1, PRRX1, PSEN1, PSMA1, PSMD7, PSME3, PTAFR, PTGS2, PTK2, PTPA, PTPRJ, PTPRO, RAB40C, RAD51B, RGS13, RHOD, RLBP1, RNASET2, RNF31, RPL34, RPL4, RPS27L, RPS6KA2, RPS8, RRP7A, SCT, SEMA3B, SERPINB12, SGCD, SHC3, SIGLEC7, SLC11A2, SLC17A7, SLC1A7, SLC25A33, SLC25A5, SLC25A6, SLC4A10, SLC7A5, SLF2, SLIT1, SMAD5, SMARCA5, SMARCB1, SMARCC1, SNCG, SNRPD1, SOCS5, SOD1, SPCS1, SPG11, SPINK6, SPRY4, SPTBN4, SQLE, SRD5A3, SRPRB, STARD8, STAT1, STIM1, STX17, SWI5, SYNJ2, TACR2, TAF15, TCERG1L, TEKT2, TERF1, TGFB1, TGFB2, THOC1, TICRR, TIPARP, TLR9, TNC, TNFAIP3, TNFRSF10B, TNFRSF4, TNFSF18, TNNC2, TNNT3, TPBG, TPM1, TUBAL3, TUBB8B, VAMP2, VAMP3, VANGL1, VCX2, VEZT, WBP1L, WNT9B, XCL1, YTHDF2, ZNF106, ZNF189, ZNF493, ZNF707, ZNF793, ZRANB1, ZSCAN2

Column: mmc5.xlsx-h_all_v2022_1_Hs_symbols-Unnamed_555
Genes (319): ABHD5, ACR, ACRBP, AGO1, AMBRA1, ANAPC16, ANAPC7, ANXA1, APAF1, APOA1, AQP1, ARL8B, ARRB1, ASXL2, ATAT1, ATG5, ATP2C1, BCAS3, BCL10, BCL6, BCLAF3, BID, BIN1, BIRC2, BMPR2, BORCS8, BTRC, C3, CA4, CACNB4, CALCA, CALM3, CALR, CAMLG, CARD10, CASR, CCDC40, CCNB1IP1, CCNE1, CCNI2, CD151, CD38, CDC23, CDKAL1, CDS2, CEP72, CFAP44, CHD5, CHMP4A, CHMP7, CHRNA10, CNOT6, CPEB1, CPPED1, CX3CL1, CYSLTR2, DCLK1, DDRGK1, DDX3Y, DENND10, DGAT2, DHRS7B, DLL1, DNAJA1, DNAJB9, DTL, EIF3A, EIF3F, ELOVL3, FANCL, FBXO3, FGF19, FLG2, FOXP3, FXYD4, GAK, GATA4, GCLC, GH1, GNAT1, GNAT2, GNGT1, GOLGA2, GORASP1, GPC1, GPER1, GPR4, GPSM1, GPX4, GRAMD1C, GRB10, GRIN2B, GRIN2D, GRN, GSDMA, GSK3B, GSR, H2BC10, HDGF, HGD, HIP1R, HK2, HMGA2, HOXA9, HOXB3, HOXD10, HOXD9, HSF2, HSPA1B, HTR2A, HTRA1, HTRA2, HTT, HYAL1, IFIH1, IGFBP1, IL12B, IL15RA, IL23A, ILDR1, ILF3, IMMP2L, ING5, INS, IRF7, IRGM, ITGA2, ITGA6, JAK3, KCNC1, KCNK10, KCNMB1, KDM2B, KDR, KIF14, KIF18A, KRTAP5-5, KYNU, LAMA1, LAS1L, LCP1, LDLR, LHX6, LMBRD1, LMNA, LZTFL1, MAP2K5, MAP3K20, MAP3K5, MAPK8, MAPKAPK2, MAS1, MET, METRN, MID1IP1, MIF, MKKS, MLXIPL, MOB3B, MOV10L1, MRPL13, MRPL33, MSTN, MSX1, MTMR2, MTX1, MUSK, MVD, MYO1C, NAV2, NDUFC1, NEFH, NEUROG1, NFE2L2, NR6A1, NRP1, NSFL1C, NT5E, NTF4, NTRK3, NUDT15, NUMB, OR10K2, OR11H4, OR2L8, OR5H15, ORMDL2, OTUD5, P2RY1, PAFAH1B2, PANK3, PARS2, PCNA, PCYT1A, PDPK1, PER1, PFN2, PGPEP1, PIK3R2, PIP5K1C, PLA2G4A, PLAC8, PODXL, PPARG, PPP1R9B, PPP2R1A, PREX2, PRKCE, PRKCI, PRKDC, PRL, PROX1, PSMB7, PSMD8, PTK2, PTPN6, PTPRR, PYCR1, RAB13, RAD51D, RANGRF, RAPGEF2, RB1CC1, RBM15B, RELL2, RGS16, RNF111, RNF125, RPL10, RPL15, RPL35A, RPS29, RPS3, RPS9, RRAS, RRP7A, RUNX2, RUVBL1, S100A11, SAR1A, SART1, SATB1, SCIN, SCTR, SDC4, SEMA5A, SERPINB2, SERPINE1, SETDB2, SGCG, SH3GLB1, SH3RF1, SIDT2, SLAIN2, SLAMF8, SLC25A6, SLC29A2, SLC38A1, SLC39A5, SLC3A2, SLC4A8, SLIRP, SLIT3, SMAD6, SMCP, SMO, SNAP29, SNRPD2, SNTA1, SOS1, SPHK1, SPINK9, SRD5A1, STAT3, SULT1A2, SYP, SYT1, SYT4, SYT7, TACR1, TAF1B, TBC1D13, TBC1D5, TBL1XR1, TCAP, TENM2, TERF2, TESC, TGFB2, TGFBR3, THBS1, TM9SF2, TMOD2, TNFAIP6, TNFRSF10A, TNR, TOP3A, TPM1, TPM2, TPST2, TRARG1, TRIM8, TRPV6, TSKS, UBAP1, UBE2D2, UBE2V2, UNC119, UQCR10, URI1, USP10, VCX3A, VPS4B, XRCC2, YTHDF2, ZC3H6, ZDHHC11, ZFP41, ZFYVE28

Column: mmc5.xlsx-h_all_v2022_1_Hs_symbols-Unnamed_556
Genes (321): ACACA, ACTN2, ACTN3, ACVR1, ACVR2B, ADIPOR1, ADPGK, ADTRP, AKAP4, AKIRIN1, ALDH18A1, ALX3, AMIGO1, ANGPTL4, ANXA4, APC, AQP2, ARHGEF5, ASIC4, ATP5MJ, ATP5PB, ATP5PO, AURKB, AVPR1A, AXIN1, AXL, BAIAP2L1, BARD1, BET1L, BLID, BMPR2, CACNG1, CAMK2D, CBLN1, CCDC62, CCDC69, CCL2, CD28, CD36, CD40, CEACAM1, CENPS, CHMP7, CIITA, CKAP5, CLDN1, CLSPN, COMMD9, CXCL12, DAZAP1, DAZAP2, DDX51, DNAJA3, DNAJB12, DYNC1LI1, DYNC2I2, EIF2AK2, EIF3H, ELMO2, EPN1, EVL, FAM20A, FBXO22, FBXW4, FERMT1, FOSL1, FOXD4L3, FZD4, GADD45B, GAL3ST4, GBA1, GCLM, GDAP2, GDF9, GH2, GHRL, GIT1, GLRB, GLS, GNAT2, GNRHR, GPAM, GPD1, GPER1, GPI, GPR35, GPS2, GPT, GRB14, GRB2, GRIN2C, GRIPAP1, GSK3A, GSN, GSTM2, GUCA1A, GUCY2F, H2AC8, H4C1, HCFC2, HDAC2, HELZ, HNRNPD, HOXB4, HOXB8, HOXD10, HSD17B10, HSD17B12, HSF1, HSF4, HSPA1A, HSPB1, HTR2A, HTR2B, HTRA3, IBSP, IFNG, IFNL1, IFT20, IFT81, IGFBP2, IL10, IL13, IL17A, ING1, INSL3, INTS13, IRF2, IRS2, ISL1, ITGA1, ITGA3, JUNB, KAT2A, KCNC2, KCNN1, KDM2B, KIF18B, KIT, KMO, KRT23, KRTAP5-2, LAT, LBP, LCP2, LGALS3, LIMS2, LOX, LRRC49, LRRN3, LTC4S, MACROH2A1, MAD2L1, MAGI3, MAP2K6, MAP3K5, MAVS, MECR, MED22, MED30, MGST1, MITF, MIXL1, MMACHC, MRPL18, MSX2, MTA1, MTMR1, MTMR2, MUL1, MYO6, MYOT, NDFIP2, NDUFC2, NEFL, NEURL1, NF1, NFKB1, NHERF1, NHERF4, NR1H4, NR4A2, NR5A1, NRP1, NT5C, NTRK1, NTRK2, NUB1, OGT, OR10G8, OR10K1, OR2AK2, P4HB, PAK1, PALB2, PARP16, PDCD1, PDLIM4, PFKFB1, PHB1, PHF10, PIN1, PIP4K2A, PKN1, PLA1A, PLA2G5, PLA2G6, PLOD3, PNPT1, POLR2L, PPP2R3C, PRCP, PRKCD, PRKCG, PRLR, PSAP, PSEN1, PSMA6, PSMD2, PSMD9, PTGER1, PTPRS, QARS1, QTRT1, RAB11A, RAB29, RAB8A, RAC1, RAD52, RASAL1, RBM4B, RBSN, RHEB, RNF43, ROCK1, ROR1, RPL36AL, RPS10, RPS6KB1, RPTOR, RYK, S100A8, SBF1, SCUBE2, SERPINB2, SERPINE1, SFMBT1, SFN, SGSM3, SGTA, SH3GLB1, SHC1, SHH, SHROOM3, SLAMF7, SLC17A6, SLC4A1, SMAD7, SMC1A, SNAI2, SNRPD3, SNX18, SOD1, SORBS2, SOS2, SOX18, SPINK1, SPINK14, SRD5A2, STEAP3, STIM1, STK33, SULT1A1, SUMO2, SYT4, TAC1, TACR3, TAGLN3, TBX1, TERT, TGFB3, TGIF2, THY1, TIMM21, TMEM100, TMPRSS5, TNFRSF1A, TNNC1, TOP2A, TP63, TPM4, TPP1, TPST1, TREM2, TRIB3, TRIM11, TRIM14, TRIM23, TRIM46, TRIM68, TRIP6, TRPC5, TSC1, TSPO, TUBB8B, UBE2E3, ULK2, USP6, VCAM1, VMP1, VPS37C, WDR62, XRN1, YTHDF1, ZBTB7B, ZCCHC17, ZCWPW1, ZIC3, ZMIZ1, ZNF805, ZW10

Column: mmc5.xlsx-h_all_v2022_1_Hs_symbols-Unnamed_557
Genes (320): AADAT, AATF, ABHD5, ACER1, ACTN1, ACTN3, AFDN, AIG1, AKR1D1, ANAPC1, ANAPC4, ANGPT4, ANKFY1, ANO2, APCS, APOC2, ARHGEF7, ARRB1, ASCL3, ATF1, ATP7B, AURKA, BAD, BANF1, BANK1, BCL2L1, BCL9L, BDH1, BLM, BLOC1S4, BMX, BORA, BRD7, C1QBP, C1R, CALR, CAMK2D, CAMSAP3, CAPN6, CAPRIN2, CASP3, CAV1, CAV3, CBX2, CCDC81, CCDC87, CCL2, CCNF, CCNT1, CD1D, CFLAR, CLEC7A, CLOCK, CNIH4, CNTLN, CNTN2, COG7, COLEC12, CX3CL1, CYP4F11, DENND1C, DHRS7B, DIRAS2, DNAJB2, DNAJC3, DNM3, DPM1, DPPA3, EIF2A, ENTPD6, EOMES, EPC2, ERAP2, ETAA1, EZR, FBXL12, FKBP6, FOXJ2, FXR2, FZD3, GALNT12, GATA6, GDF10, GIT2, GLI2, GNB1, GNRHR, GOLGA2, GOLGA7, GP1BA, GPI, GPLD1, GPR150, GPR31, GPR37, GPRASP3, GPSM2, GPX1, GRHL2, GSK3B, GSTP1, GUCA1B, GYG2, H4C2, HADHA, HAS2, HBEGF, HELLS, HES3, HK3, HMHB1, HNRNPL, HOPX, HOXB8, HPRT1, HRC, HSP90AA1, HSPA1B, HTR2C, HTR3E, HTRA4, ICAM1, IFNW1, IGFBP5, IL12A, IL18, IL33, ING2, ING4, INSIG2, INSR, IST1, ITGA1, ITGA2, ITGA5, ITSN2, KCNC3, KCNN2, KIF22, KIF3B, KLF15, KLF4, KLHL6, KRAS, KRTAP5-6, LAGE3, LDLR, LLGL1, LOXL1, LSM1, LTF, MAD2L1, MAN2A1, MAP2K7, MAP3K13, MAP4, MAP4K2, MAPK8, MATR3, MBP, MBTPS1, MEN1, MEST, MFF, MGST2, MITF, MOCS3, MPHOSPH8, MRNIP, MRPL20, MTM1, NAB2, NCALD, NCBP1, NCKAP1L, NCOA1, NCOA3, NDUFAF4, NDUFS1, NEK3, NF2, NFKBIA, NLRP2, NOD2, NR3C1, NR6A1, NRG1, NRROS, NSG1, NTN3, OR2L3, OR6Y1, PACSIN3, PAFAH1B1, PAK1, PAK2, PAPLN, PCGF2, PDGFB, PGF, PGR, PHF10, PIAS2, PID1, PIK3CA, PIP, PITX2, PKN2, PLEKHM1, POLR3K, PORCN, PPARD, PPP1R9B, PPP3CA, PRL, PROX1, PRSS12, PSMB4, PSMD10, PTGER2, PTPN6, PTPRZ1, PYGO2, QKI, RAB2B, RAC2, RAD51, RAPGEF1, RARA, RASL11B, RBBP5, RGMB, RGN, RIT2, RNMT, ROR1, ROR2, RPL27A, RPL37, RPL7A, RPS11, RPS3, RPTOR, S100A1, S100A10, S100A7, SCN1A, SEC61A1, SEMA3E, SERGEF, SERPINA10, SESN2, SHMT1, SHOX2, SIRT6, SLC12A5, SLC25A20, SLC25A28, SLC25A4, SLC30A10, SLC38A2, SLC4A2, SLITRK6, SMC3, SNAI3, SNRPE, SOX13, SOX4, SPATA6L, SPG11, SQOR, SRGN, SRI, SSNA1, ST6GAL2, STK4, STRADA, SULT1A3, SYT5, TACR1, TAFA3, TBC1D14, TBCC, TCTN1, TENM3, TFAP4, THADA, THRA, TIMM21, TLR3, TLR7, TMEM14A, TMEM161A, TMEM230, TNFRSF1B, TPR, TRADD, TRIM24, TRIM72, TRMT10C, TRPM2, TSC1, TSKU, TSLIG3B, TTN, TTYH1, UBASH3A, UBE2E1, UBE2N, UBE2R2, UBR7, UFC1, VANGL1, VPS11, VPS35, WDFY4, WDR41, WNT4, ZNF683, ZSWIM8

Column: mmc5.xlsx-h_all_v2022_1_Hs_symbols-Unnamed_558
Genes (325): AAAS, ABCB4, ABHD13, ADCY10, AIFM1, AIRE, AKAP12, ANGPTL4, AP3B2, APBB1, AQP11, ARHGAP11A, ARHGEF28, ARHGEF5, ARK2C, ARRDC4, ASCL1, ATF3, ATG16L1, ATP23, ATRN, AVPR1B, AXIN1, AZIN1, BABAM2, BAX, BMP2, BRCA1, BSG, BTAF1, C1S, C2CD3, C3, C5AR1, CACNA1H, CAPG, CAPN3, CARS1, CCAR2, CCDC136, CCL3L1, CD2, CD40LG, CDKL2, CENPK, CFD, CHMP1A, CHRNA9, CRH, CTSF, CTSV, CUZD1, DCXR, DDR2, DDX25, DNMT3L, DPM2, DUSP22, ELAPOR1, EMILIN2, EMILIN3, EPHA10, FAM162A, FBLIM1, FBXL20, FBXL8, FBXO6, FFAR1, FIBP, FNBP1, FOXO4, FOXR1, FZD1, FZD3, GFRA1, GGNBP2, GGTLC2, GLI3, GOLGA7B, GP1BA, GP1BB, GPI, GPLD1, GPM6A, GPR171, GPS2, GPX3, GRB10, GRB2, GRIN2D, GRM1, GUCA2A, H3C10, HACL1, HADHB, HCFC1, HCK, HCN1, HDAC7, HELT, HES5, HEYL, HFE, HIPK2, HIRA, HLCS, HNRNPU, HSD17B12, HSF1, HSPA1A, HSPA2, HSPD1, HTR1A, HTR3A, HYAL1, IAPP, ICAM2, IGBP1, IL13RA2, IL16, IL20, IL33, ILF2, INHA, INSM1, ITFG2, ITGA2, ITGB1, ITM2B, KAT2B, KCNAB1, KCNC4, KCNJ8, KCNN3, KMT5C, KRT2, KRTAP5-7, LAMTOR2, LEP, LGMN, LMAN1, LONP2, LRBA, LTK, LXN, LZTS3, MAP3K11, MAPK7, MCAM, MCM2, MCUR1, MEF2C, METTL3, MGAM, MGARP, MGMT, MGST3, MIA2, MINK1, MNS1, MRNIP, MRPL19, MSRB1, MTSS2, NBN, NCKAP1L, NCKIPSD, NDUFS2, NEO1, NETO2, NFE2L2, NGFR, NLGN3, NOTCH1, NPLOC4, NR2C1, NR3C1, NSRP1, NUCKS1, NUMB, NUP133, OR2M2, OR5H14, OR6K3, ORAI2, PAK2, PCOLCE, PDX1, PGAP2, PHB1, PHF20, PIAS3, PIK3CB, PIK3CD, PIP4K2B, PIWIL2, PKD2, PKNOX1, PLCG1, PPARG, PPCS, PPIA, PPP2CB, PPP3CA, PRKAG2, PRKAR1A, PRKD1, PRKRA, PRLR, PRMT1, PRMT7, PRNP, PRODH2, PTAFR, PTGER4, PTK2, PTK6, PTPN2, PTPRC, RAB11A, RAB39A, RAC3, RAD1, RAF1, RAG1, RANGRF, RBBP6, RELN, RFWD3, RIN2, RIT1, RMI1, RNF125, RNGTT, ROCK1, ROR1, ROR2, RPL37A, RPS12, RPS27, RPS27A, RPS6KA5, RRAS, RUNX1, SALL1, SAR1B, SARS2, SART1, SCAI, SDCBP, SEPTIN7, SETMAR, SHTN1, SLC15A3, SLC37A1, SLC43A2, SLC5A1, SLC9A7, SMAD3, SMO, SMURF2, SNRPF, SOCS2, SOX11, SOX9, SPDL1, SPDYE14, SPG11, SPINK14, SPINK8, SPMIP6, SRC, SSTR4, STYX, SULT2B1, SUSD4, SYTL4, TAF10, TBL2, TBX18, TBX3, TBX5, TENT5C, TESC, TESMIN, TFDP1, TGFB3, THY1, TIMM22, TIPRL, TLR3, TLR4, TMEM107, TMEM108, TMOD3, TMOD4, TNFSF14, TOMM22, TREML4, TRIM36, TRIM37, TRIP11, TRPC7, TRPV1, TSC1, TSEN54, TSKU, UBB, UBE2K, UBE2O, UFM1, UHRF1, URI1, USE1, USP8, VNN1, VPS41, VSX2, WASL, WNT16, ZDHHC1, ZDHHC8, ZFAND5, ZNF324, ZNFX1

Column: mmc5.xlsx-h_all_v2022_1_Hs_symbols-Unnamed_559
Genes (328): A1CF, AADAT, ABCC8, ACP6, ACTA2, ADAM19, ADAM9, ADIRF, ADTRP, AGK, AIP, ALG9, ALKBH1, AMN, ANAPC11, ANG, ANGPTL1, ANGPTL4, ANXA5, APC, APOB, ARHGEF11, ARRB1, ATP1B1, ATR, ATXN1, ATXN3, B3GAT1, BANP, BCAS3, BCL2, BCO2, BLOC1S2, BRD7, BTBD8, CACNA1G, CASQ2, CCDC22, CCL8, CCNP, CCR10, CCS, CD14, CD1A, CD244, CD3D, CD4, CD47, CDH23, CECR2, CFLAR, CHMP1A, CLIC6, CMKLR2, CNIH4, CPEB4, CREB3L3, CSTF3, CTDSP1, CTNNBIP1, CYP4F2, CYP7A1, DCHS1, DCPS, DEGS1, DELE1, DGKI, DNAAF5, DNAJC15, EED, EIF2AK3, EIF4A3, EIF4ENIF1, ERMN, FAAP24, FBXO5, FFAR3, FYTTD1, FZD6, GAL3ST3, GARIN1B, GCC1, GDI2, GJA4, GP1BB, GPR132, GPX4, GRB10, GRHL1, GRM2, GSK3A, GTPBP8, GUCA2B, GUF1, H3C2, H4C9, HADH, HAP1, HAPSTR1, HCFC2, HCLS1, HES1, HGF, HINT1, HIPK2, HIRIP3, HMGCR, HMSD, HNRNPM, HOXB5, HOXC8, HPX, HSP90B1, HSPA1B, HTR2A, HTR4, HYAL2, ICAM3, IDI2, IGF1, IGFBP7, IL17D, ILF3, IMPACT, ING1, INHBA, INO80E, INPP4B, IP6K2, IST1, ITGA2B, ITGA6, ITGB3, JAK2, KATNAL2, KCND1, KCNN4, KDM2B, KIF13B, KLF13, KMT2A, KRT10, KRTAP5-11, LATS1, LDB1, LEPR, LEPROT, LHCGR, LHX1, LHX2, LOXL2, LRRC8A, LURAP1L, MAD2L1, MAD2L1BP, MAP2K6, MAPKAPK2, MCM3, MDK, MEAF6, MEFV, METRNL, MGST1, MMP2, MPDZ, MRPL16, MSL2, MYC, MYH14, NAPB, NBAS, NCAPG, NCBP1, NCKAP5L, NDUFS3, NETO1, NEUROD1, NFRKB, NOX4, NPAS4, NSUN2, NTN1, NTSR1, NUMA1, NUP107, NUPR1, OR10J4, OR1A2, OR2T33, OR51B5, P2RY12, PAK2, PAK3, PAM, PARVA, PBK, PCTP, PDCD5, PDE3A, PDX1, PEAK1, PHAF1, PHB1, PIAS4, PICALM, PID1, PIK3CA, PIK3CD, PITPNM1, PLCG2, PLEC, PLXNA4, POLR3B, PPFIA2, PPP1R14D, PPP2R1A, PPP3CA, PPP5C, PRDM15, PRG2, PRNP, PRRT1, PRSS2, PSMD11, PTGDR, PTGFR, PTPN6, PTPRB, PUS3, PVR, QDPR, RACGAP1, RAG2, RALA, RAPGEFL1, RBBP8, RECK, REXO2, RHBG, RIF1, RIN3, RNF31, ROBO4, ROR2, RP2, RPL38, RPL7, RPS13, RPS6KC1, RREB1, RSPH1, SAR1A, SCAPER, SCO1, SELENOS, SGPL1, SHH, SIAH1, SLC25A4, SLC30A1, SLC39A4, SLC3A2, SLC5A2, SMAD4, SMYD2, SNRPG, SNX12, SNX19, SNX8, SOD1, SORL1, SOX11, SOX15, SPDEF, SREBF1, SRMS, SRSF5, STAC, SULT2A1, TAF1, TAOK1, TARBP2, TAS2R39, TBC1D3, TBX6, TCP11, TECPR2, TENM4, TGFA, TJP1, TLR4, TLR8, TMCO1, TMEM38A, TMOD3, TNF, TNKS, TNRC6A, TP63, TPD52, TRAF3, TRIM64B, TRNP1, TRPC6, TRPM5, TRPV3, TRPV4, TSNAXIP1, TSPO, TTLL3, TUBAL3, TWIST1, UCN3, USE1, USP17L2, USP36, USP8, VAPB, VRK3, WDR33, WDR54, WIPI1, WNT2, WWC2, XIAP, ZDHHC2, ZNF181, ZNF326

Column: mmc5.xlsx-h_all_v2022_1_Hs_symbols-Unnamed_560
Genes (322): ABCD3, ACTA2, ACTB, ACTR10, ADGRB1, AICDA, ALKAL2, ALKBH5, AMH, AMIGO3, ANGPTL4, ANXA2, APAF1, APBB2, APOE, APPL2, AQP4, ARRB2, ASCL1, ASCL2, ATF4, ATP13A1, ATP5F1A, ATP6V1H, ATRNL1, AURKB, AVP, AXIN1, BAK1, BCAR3, BCL10, BECN1, BID, BRAF, BRSK2, BTK, C1orf35, CALM1, CAMK1D, CAMK1G, CAMK4, CANX, CCDC87, CCL23, CCN1, CCND1, CCNT2, CCR10, CDC16, CDC50A, CDH1, CDK1, CHD7, CHMP7, CLN6, CLSTN2, CLTCL1, CNOT9, COL23A1, CRNN, CUL3, CUL7, CXCL10, CYB5R4, DCAKD, DCTN5, DDX18, DEF8, DHX35, DLL4, DNAH11, DNAJC15, DYRK1B, ECI1, EEF2K, EMC7, ENPP1, ERAP1, EXOG, EXOSC4, FBXO31, FBXO4, FGD3, FNIP2, FOXI2, FOXL2, FZD7, FZD9, GAS1, GBA2, GLE1, GMPS, GOLGA4, GP2, GPAA1, GPR35, GRB14, GRB2, GRINA, GSK3B, H3C3, HACD1, HAO2, HAUS4, HAVCR2, HDAC1, HDLBP, HERC5, HGF, HMGCL, HOPX, HOXD9, HPN, HRAS, HSPA5, HSPA6, HSPB1, HTR2B, HTR5A, HYAL3, ICAM4, IFNA1, IFNB1, ILDR1, INAVA, ING2, INHBB, INPP5E, IRF1, IRS1, ISL2, ISYNA1, ITGA3, ITM2A, ITPKA, KANSL1, KARS1, KAT2A, KAT2B, KCND2, KCNIP4, KCNQ1, KCTD21, KDM3A, KDM5A, KIF26A, KIF5B, KLF15, KLK15, KLK6, KPNA7, LAMTOR2, LATS1, LFNG, LHPP, LMNB2, LNPEP, LPIN3, LRRC8A, LSR, MACROH2A2, MAEL, MAP3K4, MCM4, MDC1, MECP2, MGST2, MMP7, MOXD1, MRPL15, MSH6, MSI1, MYO5A, NAP1L5, NBDY, NCK1, NDUFV1, NECTIN2, NEUROD2, NHERF1, NKX3-1, NLRP12, NPC1L1, NRG1, NUFIP1, NUP85, NXT1, ODAD4, OR10AG1, OR10G9, OR11L1, OR2M7, OTUD7B, P2RY8, PAK1, PAK3, PALM, PARP16, PCDH7, PCYT1A, PHEX, PHOX2B, PIDD1, PIGP, PIK3CG, PIM1, PLA2G10, PLCG2, PLD2, PLEKHA8, PLK1, POLDIP3, POLR2K, PPFIA1, PPHLN1, PPIA, PPP1R3F, PPP1R9B, PPP3CB, PRKCA, PRKCQ, PROX1, PTGDS, PTPRC, RAB7B, RACGAP1, RANBP2, RAP1A, RELN, RGCC, RGS9, RMI1, RMND5B, RNF220, RNF34, RPGR, RPL39, RPS14, RPUSD3, RSAD2, RSU1, SCAI, SCIN, SCN5A, SEC16A, SEMA6D, SENP1, SERPINE3, SERPING1, SETMAR, SH3RF1, SHISA7, SLC18A3, SLC39A8, SLC5A3, SMURF1, SNCAIP, SNRPN, SNX10, SNX6, SOCS5, SOS1, SOX12, SOX8, SPDYE10, SPG21, SPINK14, SRCIN1, SSC5D, ST6GALNAC4, STAR, STC1, STK17B, STRBP, STX8, SYK, TAF9, TALDO1, TAPBPL, TBC1D4, TBC1D7, TBX3, TFAP2A, TIFAB, TLR1, TLR2, TLR9, TMEM165, TMEM208, TMOD2, TNF, TNFRSF14, TNR, TPM4, TRAF6, TRIM24, TRIM41, TRIM49C, TRIM72, TRNAU1AP, TRPM8, TRPT1, TSC2, TSLIG1, TSPYL6, TTLL13, TUB, UBA52, UBE3A, UBQLN1, UBQLN2, UCHL1, UHRF1, UNC5C, VAPA, VAX2, VRK3, XCR1, YES1, ZDHHC13, ZNF260, ZP3

Column: mmc5.xlsx-h_all_v2022_1_Hs_symbols-Unnamed_561
Genes (324): ABCA12, ACAD11, ACHE, ACO2, ACTN2, ACTR10, ACVRL1, ADAM15, ADAM23, AIFM1, AKIRIN2, AKR1C3, ALS2, ANG, ANKRD2, APOA2, APP, ARHGAP24, ARID5B, ARL8A, ASAH2, ASH1L, AXL, BCKDHA, BCL2, BICRA, BIK, BIRC5, BLM, BUB1B, C19orf12, C1QA, CALM3, CAPN1, CASR, CCL11, CCNA2, CCNB1, CCNI2, CCS, CD1B, CD3E, CD70, CDC23, CDK5RAP1, CEMIP, CFAP91, CFP, CHMP4C, CLRN1, CLTCL1, CNGB3, CRIM1, CSRP3, CTC1, CTNNBIP1, CXCL10, CXCR3, DBF4B, DCUN1D2, DCXR, DDX4, DDX51, DLL1, DPH3, EEFSEC, EGLN1, EHD4, EIF3K, EIF4E2, ELOVL4, ENDOU, ENOPH1, EXO1, EXOC3, FBXW9, FEZ1, FFAR2, FFAR4, FLVCR2, FZD1, FZR1, GAS2, GGTLC1, GH1, GID8, GLRX5, GP5, GPM6A, GPR3, GRB7, GRIK2, GRIN1, GRM1, GRM5, GRM6, GRN, GSC2, GSK3A, GSTP1, GUCY2D, H2AC18, HACD3, HDAC2, HDGFL2, HESX1, HEXA, HFE, HGF, HGFAC, HIPK2, HMGCR, HOXD8, HPX, HRG, HSP90AA1, HSPA8, HSPB1, HTR6, HYAL4, IDO1, IFNA5, IFT122, IFT20, IFT57, IGF1R, INPP5D, INS, IRF2, ITGA1, ITGA4, ITGA8, ITPR1, ITSN2, KCND3, KCNK10, KCNK2, KCNQ2, KCNRG, KIAA0319, KIF5B, KIR2DL4, KLF5, KMO, LGALS1, LIN7C, LPAR2, LPL, LRP4, LRRC4, LUZP1, MAGOH, MAL, MAMSTR, MAP1LC3C, MAP3K5, MCM6, MDC1, MEF2C, MFN2, MGST3, MLLT6, MMP9, MNS1, MPL, MT3, MUC13, MYOC, NBN, NCAPH2, NDUFS4, NEUROG3, NFATC4, NIBAN2, NLGN4X, NMT1, NOG, NOL3, NT5C3A, NUB1, NUCLEOLIN, NUF2, NUFIP1, NUSAP1, ODAM, OR2G6, OR2L8, OR4A47, OR5J2, P2RX1, P2RX6, PANK2, PAQR8, PARVB, PCBP2, PCOLCE2, PHPT1, PIAS2, PIK3CA, PIK3CD, PILRB, PKHD1L1, PLA2G1B, PLAAT5, PLCG2, PLEK, PLS1, PLSCR1, POFUT3, POU2F3, PPM1D, PPP1CA, PPP1R16B, PPP3CB, PPP3R2, PPP6C, PRKCD, PRKCZ, PRMT2, PRSS8, PSAP, PSEN1, PSMB11, PSMD12, PTGER2, PTGIR, PTPN11, PTPRH, PUS1, QSOX1, RAB11A, RAB27A, RAB44, RAG2, RAN, RANGAP1, RAP1B, RBM15, RBM15B, RELN, RHOA, RHOT2, RINL, RIOK1, RNF4, RNF43, RPL41, RPS15, RPS3, RPS7, S100A10, SACK1G, SCO2, SCT, SCYL3, SERPINA5, SH3GLB2, SIAH2, SIRT6, SIX1, SLC39A7, SLC44A2, SLC5A4, SLC6A3, SLC8B1, SLX1A, SMAD6, SMAD7, SNX10, SNX12, SNX7, SOAT2, SOCS2, SON, SOX2, SOX6, SP5, SPAST, SPI1, SPRR1A, SPTBN4, SRGAP3, SRPK1, SRSF7, STBD1, STIM1, STK17A, STRADA, SUFU, TAFAZZIN, TAS1R2, TBL1X, TEAD2, TERF2IP, TIMM21, TKFC, TLR2, TMOD1, TNFRSF11B, TP53, TPO, TRA2B, TRAPPC3, TRIAP1, TRIM46, TRIM59, TRMT1L, TRPM4, TSG101, TTC12, TTI1, TUSC3, UBE3A, UTP23, UTRN, VEZT, VPS4B, VSIG10L2, XCL1, YBX3, ZAP70, ZDHHC3, ZNF546, ZNF880
